Source: Rummagene, which extracts columns of genes from supplementary tables. Genes are given as human symbols even where the study used another organism, and not in the table's order.

Genes (5): TNF, CRP, BDNF, IL6, IL10
Column: 12888_2017_Article_1479.nxml--Unnamed_0
Caption: levels in trauma naïve, trauma exposed, and PTSD groups did not vary significantly (Table **3**)  Neuroimmune parameters in alcohol use disorder patients by trauma exposure and PTSD statusParameterCRPIL-1RAIL-6IL-10TNF-aIFN-gKynurenine/tryptophan ratioBDNF

Paper: PMC5576315
